Gene lists read by software from the paper's tables and supplementary files (Rummagene). Names were converted to human gene symbols, whatever the organism studied; row order is not kept.

Genes (78): PARVA TENM2 TRIM74 BOC C7 ICAM5 PDE1C FMO2 MCOLN3 BEX1 CRYGN ABCC9 S100A2 LMO1 LHX2 PGAP1 ANKRD63 PSD2 NPDC1 HES4 CCDC80 CCDC3 COXFA4L2 KIF5C ASIC3 TCIM INHBC ANTXR1 MANEAL SCD5 ITGB5 LEFTY2 PDGFRA SELENOP FGFRL1 ARG2 IGFBP3 GHR SCX PERP TRIM9 FLRT3 PRG4 EFS VGLL3 NCBP2L EDNRA ZNF385B SPP1 VTN ABHD17C DST CCSER1 DCLK1 MTUS2 ZDBF2 SERTAD4 HAP1 TSPOAP1 ACVR1C NACAD CCDC74A CDH6 SERTM1 ABLIM3 CORIN ANKRD20A1 SLC35G2 CYP19A1 C1orf21 NR2F2 CCDC74B MATN1 PRELID3A DPYSL3 TMEM74 STPG2 FLT1
Column: 41375_2022_1751_MOESM2_ESM.xlsx-Genes-up_IDH1_p0_05-gene_132
Caption: 1, p-adjusted < 0.05 in patients with IDH1-mut compared to IDH1-wt AML (Supplementary Table **4**)  Supplementary Table 4

Paper: PMC9883162
